Paper: PMC4477884
Source: Rummagene, which extracts columns of genes from supplementary tables. Genes are given as human symbols even where the study used another organism, and not in the table's order.

Column: pone.0131041.s002.docx-0-Gene
Caption: 61 (CYR61). All primers used were from LifeTechnologies. The primer sequences are listed in **S1 Table**  Primers used in the real-time PCR assay.(DOCX)  Click here for additional data file
Genes (10): BGLAP, CCL20, CCN1, CXCL8, HPRT1, IL17A, IL6, SPP1, TNFRSF11B, YWHAZ
